Paper: PMC11602618 (part 1 of 2)
Gene lists read by software from the paper's tables and supplementary files (Rummagene). Names were converted to human gene symbols, whatever the organism studied; row order is not kept.

Column: mmc2.xlsx-T1_total_cell_library-Table_S1_All_tagged_genes_in_SPOTLITES_libraries_ranked_by_relative_abundance_related_to_figure_2
Genes (1144): ABCB11, ABL1, ABTB1, ACBD5, AHSA1, AIP, AKT1, AKTIP, ALG12, AMBRA1, AMFR, AMN1, ANAPC1, ANAPC10, ANAPC11, ANAPC13, ANAPC15, ANAPC16, ANAPC2, ANAPC4, ANAPC5, ANAPC7, ANKIB1, ANKRD39, ANXA7, APCS, APPBP2, AREL1, ARFIP2, ARIH1, ARIH2, ARK2C, ARK2N, ARL13B, ARL8B, ARMC8, ARRB1, ARRB2, ARRDC1, ARRDC4, ARRDC5, ARSB, ASB1, ASB10, ASB11, ASB13, ASB14, ASB15, ASB16, ASB17, ASB18, ASB3, ASB4, ASB5, ASB6, ASB7, ASB8, ASB9, ATF6, ATG10, ATG101, ATG12, ATG13, ATG14, ATG16L1, ATG16L2, ATG2A, ATG2B, ATG3, ATG4A, ATG4B, ATG4C, ATG4D, ATG5, ATG7, ATG9A, ATG9B, ATM, ATP13A2, ATP2A2, ATXN7L3, AUP1, B2M, BABAM2, BAG1, BAG2, BAG3, BAG4, BARD1, BCL10, BCOR, BECN1, BIRC2, BIRC3, BIRC6, BIRC7, BLMH, BMI1, BNIP3, BRAP, BRCA1, BRCC3, BSPRY, BTBD1, BTRC, BUB1B, C10orf90, C9orf72, CACYBP, CALCOCO2, CALM1, CALR, CALR3, CAND1, CAND2, CANX, CBFB, CBL, CBLB, CBLC, CBLL1, CBX2, CBX4, CBX7, CBX8, CCDC22, CCDC47, CCNB1IP1, CCNF, CCT2, CCT3, CCT4, CCT5, CCT6A, CCT6B, CCT7, CCT8, CD74, CD84, CDC16, CDC20, CDC20B, CDC23, CDC26, CDC27, CDC34, CDC37, CDC37L1, CDC42, CDC73, CDCA3, CDKN2A, CFTR, CHCHD4, CHFR, CHMP2A, CHMP2B, CHMP3, CHMP4A, CHMP4B, CHMP4C, CHMP6, CHORDC1, CISD2, CISH, CKS1B, CKS2, CLEC16A, CLGN, CLN3, CLPX, CLTC, CLU, CLUL1, CNOT4, COMMD1, COP1, CRBN, CRTAP, CRYAB, CSNK2A1, CSNK2A2, CTNNB1, CTR9, CTSK, CUL1, CUL2, CUL3, CUL4A, CUL4B, CUL5, CUL7, CUL9, CWC27, DAP, DCAF1, DCAF10, DCAF11, DCAF12, DCAF13, DCAF15, DCAF17, DCAF4, DCAF5, DCAF6, DCAF7, DCAF8, DCST1, DCUN1D1, DCUN1D2, DCUN1D3, DCUN1D4, DCUN1D5, DDA1, DDB1, DDB2, DDRGK1, DEPDC5, DERL1, DERL2, DET1, DFFA, DMAC2, DNAJA1, DNAJA2, DNAJA4, DNAJB1, DNAJB11, DNAJB12, DNAJB13, DNAJB14, DNAJB2, DNAJB4, DNAJB5, DNAJB6, DNAJB9, DNAJC1, DNAJC10, DNAJC18, DNAJC19, DNAJC2, DNAJC21, DNAJC24, DNAJC25, DNAJC3, DNAJC4, DNAJC5, DNAJC7, DNLZ, DRAM1, DRAM2, DRD2, DRD3, DTL, DTX1, DTX2, DTX3, DTX3L, DTX4, DYNC1H1, DYNC1I1, DYNC1I2, DYNC1LI1, DYNC1LI2, DYNLL1, DYNLL2, DYRK2, DZIP3, E4F1, EDEM1, EI24, EIPR1, ELAPOR1, ELOB, ELOC, ENGASE, ENTPD5, EPAS1, EPG5, EPM2A, ERCC8, ERO1A, ERO1B, ERP27, ERP29, ERP44, F12, FAM8A1, FANCL, FBH1, FBXL12, FBXL13, FBXL14, FBXL15, FBXL16, FBXL17, FBXL18, FBXL19, FBXL2, FBXL20, FBXL3, FBXL4, FBXL5, FBXL6, FBXL7, FBXL8, FBXO10, FBXO11, FBXO15, FBXO17, FBXO2, FBXO21, FBXO22, FBXO24, FBXO25, FBXO27, FBXO28, FBXO3, FBXO30, FBXO31, FBXO32, FBXO33, FBXO38, FBXO4, FBXO40, FBXO41, FBXO43, FBXO44, FBXO45, FBXO48, FBXO5, FBXO6, FBXO7, FBXO8, FBXO9, FBXW10, FBXW11, FBXW12, FBXW2, FBXW4, FBXW5, FBXW7, FBXW8, FBXW9, FEM1B, FEM1C, FIS1, FKBP11, FKBP1A, FKBP1B, FKBP2, FKBP4, FKBP5, FKBP6, FKBP8, FKBP9, FNBP1L, FOXO1, FUNDC1, FUNDC2, FZR1, G2E3, GABARAP, GABARAPL1, GABARAPL2, GAK, GAN, GANAB, GID4, GID8, GNAI1, GNAI2, GNAI3, GNAO1, GNAT1, GNAT2, GNAT3, GNAZ, GNB1, GNB2, GNB3, GNB4, GNB5, GNG2, GPR137, GPR137B, GPR37, GRAMD1A, GRPEL1, GRPEL2, HACE1, HAP1, HDAC10, HDAC6, HECTD1, HECTD2, HECTD3, HECTD4, HECW1, HECW2, HERC1, HERC2, HERC3, HERC4, HERC5, HERC6, HERPUD1, HGS, HIF1A, HIF3A, HLTF, HMGB1, HSP90AA1, HSP90AB1, HSP90B1, HSPA13, HSPA14, HSPA4L, HSPA5, HSPA8, HSPA9, HSPB1, HSPB6, HSPBP1, HSPD1, HSPE1, HSPH1, HUWE1, IFI16, IFT88, IKBKG, ILRUN, IRF8, ISG15, ITCH, ITGB4, JADE2, KBTBD8, KCMF1, KCTD10, KCTD13, KCTD17, KCTD2, KCTD5, KCTD6, KCTD9, KDM2B, KEAP1, KLHL10, KLHL12, KLHL13, KLHL15, KLHL17, KLHL18, KLHL2, KLHL20, KLHL21, KLHL22, KLHL24, KLHL3, KLHL36, KLHL40, KLHL41, KLHL42, KLHL7, KLHL8, LAMP2, LEO1, LGALS8, LIX1, LIX1L, LMAN1, LMAN2L, LMO7, LNPEP, LNX1, LONRF1, LRR1, LRRC41, LRRK2, LRSAM1, LTBP4, LTN1, LZTR1, MAD2L2, MAEA, MALT1, MAP1LC3A, MAP1LC3B, MAP1LC3C, MAP1S, MARCHF1, MARCHF10, MARCHF11, MARCHF2, MARCHF3, MARCHF4, MARCHF5, MARCHF6, MARCHF7, MARCHF8, MARCHF9, MARK2, MCOLN1, MDM2, MED1, MED10, MED11, MED12, MED21, MED24, MED27, MED30, MED31, MED6, MED8, MEFV, MESD, MEX3C, MFN1, MFN2, MFSD8, MGRN1, MIB1, MIB2, MID2, MKKS, MKLN1, MKRN1, MKRN2, MLEC, MOGS, MPDU1, MTERF3, MTMR14, MTMR3, MUL1, MVB12A, MYCBP2, MYLIP, NBR1, NCCRP1, NEDD4, NEDD4L, NEDD8, NEURL1, NEURL1B, NEURL2, NEURL3, NEURL4, NFE2L2, NFX1, NFYC, NGLY1, NHLRC3, NKTR, NOSIP, NPEPPS, NPPA, NPPB, NPPC, NRBF2, NSFL1C, NSMCE1, NUB1, NUDC, NUDCD2, NUDCD3, OBI1, OPTN, OS9, OTULIN, P3H1, P4HB, PAF1, PARK7, PCGF1, PCGF3, PCGF5, PCGF6, PCNA, PCNP, PCNT, PDCD6, PDCL, PDCL3, PDIA2, PDIA3, PDIA4, PDIA5, PDIA6, PDILT, PDRG1, PDZRN3, PEDS1-UBE2V1, PEF1, PELI1, PELI2, PELI3, PEX10, PEX12, PEX13, PEX14, PEX19, PEX5, PFDN1, PFDN2, PFDN4, PFDN5, PGAM5, PHB2, PHC1, PHC2, PHC3, PHF23, PIK3C3, PIK3CB, PIK3R4, PINK1, PIP4K2A, PJA2, PJVK, PLAA, PLEKHM1, PLK1, PLRG1, PML, POFUT3, PPARGC1A, PPIA, PPIB, PPIC, PPID, PPIE, PPIF, PPIG, PPIH, PPIL1, PPIL2, PPIL3, PPIL6, PRDX4, PRKAA1, PRKAA2, PRKAB1, PRKAB2, PRKAG1, PRKAG2, PRKAG3, PRKCSH, PRKDC, PRKN, PRPF19, PSEN1, PSMA1, PSMA2, PSMA3, PSMA4, PSMA5, PSMA6, PSMA7, PSMA8, PSMB1, PSMB10, PSMB2, PSMB4, PSMB5, PSMB6, PSMB7, PSMC1, PSMC2, PSMC3, PSMC4, PSMC5, PSMC6, PSMD1, PSMD10, PSMD11, PSMD12, PSMD13, PSMD14, PSMD2, PSMD3, PSMD4, PSMD5, PSMD6, PSMD7, PSMD8, PSMD9, PSME1, PSME2, PSME3, PSME4, PSMF1, PTGES3, PTGES3L, PTGES3L-AARSD1, PTPN22, QSOX1, QSOX2, RAB12, RAB19, RAB1A, RAB1B, RAB23, RAB24, RAB33B, RAB39A, RAB39B, RAB40B, RAB40C, RAB43, RAB7A, RAB8A, RACK1, RAD18, RAD23B, RANBP10, RANBP2, RANBP9, RB1CC1, RBBP6, RBCK1, RBX1, RC3H1, RC3H2, RCHY1, RETREG1, RETREG3, RFFL, RFPL1, RFPL2, RFPL3, RFWD3, RGS19, RGS7, RGS9, RHBDD2, RIC3, RLIM, RMC1, RMND5A, RMND5B, RNF10, RNF103, RNF11, RNF111, RNF112, RNF114, RNF115, RNF121, RNF122, RNF123, RNF125, RNF126, RNF128, RNF13, RNF130, RNF135, RNF138, RNF139, RNF14, RNF141, RNF144A, RNF144B, RNF145, RNF149, RNF150, RNF151, RNF157, RNF166, RNF167, RNF168, RNF169, RNF170, RNF175, RNF180, RNF181, RNF185, RNF187, RNF19A, RNF19B, RNF2, RNF20, RNF213, RNF214, RNF215, RNF216, RNF217, RNF220, RNF24, RNF25, RNF31, RNF34, RNF38, RNF4, RNF40, RNF41, RNF43, RNF6, RNF7, RNF8, RNFT1, RNFT2, RP2, RPS27A, RSPRY1, RTF1, RUBCN, RUBCNL, RUFY4, RUSC1, RUVBL2, RYBP, S100A8, S100A9, SACS, SAE1, SBF2, SDE2, SDF2, SDF2L1, SEC16A, SEC16B, SEL1L, SEL1L2, SELENOF, SELENOS, SEM1, SGTA, SH3GLB1, SH3RF1, SH3RF2, SH3RF3, SHARPIN, SHPRH, SIAH2, SIAH3, SIL1, SIRT1, SIRT2, SKIC8, SKP1, SKP2, SMCR8, SMURF1, SMURF2, SNAP29, SNAPIN, SNF8, SNX14, SOCS7, SPATA18, SPOP, SPOPL, SPSB1, SPSB2, SPSB3, SPSB4, SQSTM1, SRC, SRPX, ST13, STAM, STAM2, STBD1, STING1, STK11, STUB1, STX12, STX17, SUGT1, SUPT20H, SYNPO2, SYT11, SYVN1, TAF1, TBC1D14, TBC1D17, TBC1D25, TBC1D5, TBCA, TBCD, TBCE, TBCEL, TCIRG1, TCP1, TECPR1, TECPR2, TEX264, TFEB, TGFBRAP1, THOP1, TIGAR, TM9SF1, TMBIM6, TMEM129, TMEM150B, TMEM208, TMEM39A, TMEM41B, TMEM59, TNFAIP1, TNFAIP3, TNKS, TNKS2, TOLLIP, TOMM20, TOMM22, TOMM40, TOMM5, TOMM6, TOMM7, TOMM70, TOPORS, TOR1A, TOR1B, TOR2A, TP53, TP53INP1, TP53INP2, TPP2, TRAF1, TRAF2, TRAF3, TRAF3IP2, TRAF5, TRAF6, TRAF7, TRAIP, TRAP1, TRAPPC4, TRAPPC8, TRIM11, TRIM14, TRIM17, TRIM2, TRIM21, TRIM22, TRIM23, TRIM24, TRIM25, TRIM28, TRIM3, TRIM31, TRIM33, TRIM35, TRIM36, TRIM37, TRIM38, TRIM4, TRIM40, TRIM41, TRIM43, TRIM44, TRIM45, TRIM47, TRIM48, TRIM49B, TRIM49C, TRIM5, TRIM50, TRIM51, TRIM52, TRIM54, TRIM55, TRIM58, TRIM6, TRIM6-TRIM34, TRIM61, TRIM62, TRIM63, TRIM64, TRIM64B, TRIM64C, TRIM68, TRIM7, TRIM71, TRIM72, TRIM77, TRIM8, TRIM9, TRIML1, TRIML2, TRIP12, TRPC4AP, TSG101, TSPAN17, TTC1, TTC3, TULP4, UBA1, UBA5, UBA52, UBA6, UBA7, UBAC1, UBE2A, UBE2B, UBE2C, UBE2D1, UBE2D2, UBE2D3, UBE2D4, UBE2E1, UBE2E2, UBE2E3, UBE2G1, UBE2G2, UBE2H, UBE2J1, UBE2J2, UBE2K, UBE2L3, UBE2L6, UBE2M, UBE2N, UBE2O, UBE2Q1, UBE2Q2, UBE2QL1, UBE2R2, UBE2S, UBE2T, UBE2U, UBE2V1, UBE2V2, UBE2W, UBE2Z, UBE3A, UBE3B, UBE3C, UBE3D, UBE4A, UBE4B, UBOX5, UBQLN1, UBQLN4, UBR1, UBR2, UBR3, UBR4, UBR5, UBXN1, UBXN2A, UBXN2B, UBXN6, UBXN8, UCHL3, UFC1, UFL1, UFM1, UGGT1, UHRF1, UHRF2, ULK1, ULK2, ULK3, UNC45A, UNC45B, UNKL, USP10, USP13, USP22, USP30, USP33, USP47, USP5, USP7, USP9X, UVRAG, UVSSA, VAMP8, VAPA, VBP1, VCP, VCPIP1, VDAC1, VIM, VIPAS39, VMP1, VPS11, VPS13A, VPS16, VPS18, VPS25, VPS28, VPS33A, VPS33B, VPS36, VPS37A, VPS37B, VPS37C, VPS37D, VPS39, VPS41, VPS4A, VPS4B, VPS51, VTA1, VTI1A, VTI1B, WAC, WDFY3, WDFY4, WDR24, WDR26, WDR41, WDR45, WDR45B, WDR83OS, WDSUB1, WDTC1, WFS1, WIPI1, WIPI2, WSB1, WSB2, WWP1, WWP2, WWTR1, XBP1, XIAP, YOD1, YPEL5, ZBTB16, ZC3HC1, ZER1, ZFP91, ZFYVE1, ZKSCAN3, ZMYND10, ZNF598, ZNF738, ZNRF1, ZNRF2, ZNRF3, ZSWIM2, ZSWIM4, ZSWIM5, ZSWIM6, ZSWIM8, ZYG11A, ZYG11B

Column: mmc3.xlsx-T2_FACS_screen_F2_library-Unnamed_1
Genes (890): ABCB11, ABL1, ABTB1, ACBD5, AHSA1, AKT1, AKTIP, ALG12, AMBRA1, AMFR, AMN1, ANAPC1, ANAPC10, ANAPC2, ANAPC4, ANAPC5, ANAPC7, ANKIB1, APPBP2, ARFIP2, ARIH1, ARIH2, ARK2C, ARK2N, ARL13B, ARMC8, ARRB1, ARRB2, ARSB, ASB1, ASB10, ASB14, ASB15, ASB16, ASB17, ASB18, ASB3, ASB6, ATF6, ATG10, ATG13, ATG14, ATG16L1, ATG16L2, ATG2A, ATG2B, ATG3, ATG4A, ATG4B, ATG4C, ATG4D, ATG5, ATG7, ATG9A, ATG9B, ATM, ATP13A2, ATP2A2, ATXN7L3, AUP1, BABAM2, BAG2, BARD1, BCOR, BECN1, BIRC2, BIRC3, BIRC6, BLMH, BMI1, BNIP3, BRAP, BRCA1, BRCC3, BSPRY, BTBD1, BTRC, BUB1B, C10orf90, C9orf72, CACYBP, CALCOCO2, CAND1, CAND2, CANX, CBL, CBLB, CBLC, CBLL1, CBX2, CBX4, CBX7, CBX8, CCDC22, CCDC47, CCNF, CCT2, CCT3, CCT4, CCT5, CCT6A, CCT6B, CCT7, CCT8, CD74, CDC16, CDC20, CDC20B, CDC23, CDC27, CDC34, CDC73, CFTR, CHFR, CHMP2A, CHMP4A, CHMP4B, CHMP4C, CHMP6, CHORDC1, CISH, CKS1B, CKS2, CLEC16A, CLGN, CLN3, CLPX, CLTC, CLU, CLUL1, CNOT4, COP1, CRBN, CSNK2A1, CSNK2A2, CTR9, CTSK, CUL1, CUL2, CUL3, CUL4A, CUL4B, CUL5, CUL7, CUL9, CWC27, DAP, DCAF1, DCAF10, DCAF11, DCAF13, DCAF15, DCAF17, DCAF4, DCAF5, DCAF6, DCAF8, DCST1, DCUN1D1, DCUN1D2, DCUN1D3, DCUN1D4, DCUN1D5, DDB1, DDB2, DEPDC5, DERL1, DERL2, DET1, DMAC2, DNAJA1, DNAJA2, DNAJB11, DNAJB12, DNAJB13, DNAJB14, DNAJB2, DNAJB6, DNAJC1, DNAJC10, DNAJC18, DNAJC19, DNAJC2, DNAJC21, DNAJC3, DNAJC4, DNAJC5, DNAJC7, DNLZ, DRAM1, DRAM2, DRD2, DRD3, DTL, DTX1, DTX2, DTX3, DTX3L, DTX4, DYNC1H1, DYNC1I1, DYNC1I2, DYNC1LI1, DYNC1LI2, DZIP3, EDEM1, EI24, EIPR1, ELAPOR1, ENGASE, ENTPD5, EPAS1, EPG5, EPM2A, ERCC8, ERO1A, ERO1B, ERP44, F12, FAM8A1, FANCL, FBH1, FBXL13, FBXL15, FBXL16, FBXL17, FBXL18, FBXL19, FBXL2, FBXL20, FBXL22, FBXL4, FBXL5, FBXL6, FBXL8, FBXO10, FBXO11, FBXO15, FBXO17, FBXO2, FBXO21, FBXO22, FBXO25, FBXO27, FBXO28, FBXO3, FBXO31, FBXO33, FBXO38, FBXO4, FBXO41, FBXO43, FBXO44, FBXO5, FBXO6, FBXO7, FBXO8, FBXO9, FBXW10, FBXW11, FBXW12, FBXW4, FBXW5, FBXW7, FBXW8, FEM1B, FKBP11, FKBP2, FKBP4, FKBP5, FKBP8, FKBP9, FNBP1L, FUNDC1, FUNDC2, FZR1, G2E3, GABARAPL2, GAK, GAN, GANAB, GID4, GNAI1, GNAI2, GNAI3, GNAO1, GNAT1, GNAT2, GNAT3, GNB1, GNB2, GNB3, GNB4, GNB5, GPR137, GPR137B, GRAMD1A, GRPEL1, GRPEL2, HACE1, HAP1, HDAC10, HDAC6, HECTD1, HECTD2, HECTD3, HECTD4, HECW1, HECW2, HERC1, HERC2, HERC3, HERC4, HERC5, HERC6, HERPUD1, HGS, HIF1A, HIF3A, HLTF, HMGB1, HSP90B1, HSPA14, HSPA4L, HSPA5, HSPA9, HSPB1, HSPBP1, HSPD1, HSPH1, HUWE1, IFT88, ILRUN, ITCH, ITGB4, JADE2, KBTBD8, KCMF1, KCTD10, KCTD13, KCTD17, KCTD9, KDM2B, KEAP1, KLHL10, KLHL12, KLHL13, KLHL17, KLHL18, KLHL2, KLHL20, KLHL21, KLHL22, KLHL24, KLHL3, KLHL36, KLHL40, KLHL41, KLHL42, KLHL7, KLHL8, LEO1, LGALS8, LMAN1, LMO7, LNPEP, LNX1, LONRF1, LRR1, LRRC41, LRRK2, LRSAM1, LTN1, LZTR1, MAD2L2, MAEA, MALT1, MAP1LC3A, MAP1LC3C, MARCHF1, MARCHF10, MARCHF2, MARCHF3, MARCHF5, MARCHF6, MARCHF7, MARK2, MCOLN1, MDM2, MED1, MED10, MED12, MED24, MED27, MED31, MED6, MED8, MEFV, MESD, MFN1, MFN2, MFSD8, MGRN1, MIB1, MIB2, MID2, MKLN1, MKRN1, MKRN2, MOGS, MPDU1, MTERF3, MTMR14, MTMR3, MUL1, MVB12A, MYCBP2, MYLIP, NBR1, NCCRP1, NEDD4, NEDD4L, NEDD8, NEURL4, NFX1, NGLY1, NHLRC3, NKTR, NOSIP, NPEPPS, NSFL1C, NUB1, NUDC, NUDCD3, OBI1, OPTN, OTULIN, P3H1, PAF1, PCGF3, PCGF5, PCGF6, PCNA, PCNP, PCNT, PDCD6, PDCL3, PDIA3, PDIA4, PDIA5, PDIA6, PDZRN3, PELI1, PELI2, PELI3, PEX12, PEX13, PEX14, PEX5, PFDN1, PFDN2, PGAM5, PHB2, PHC1, PHC2, PHC3, PIK3C3, PIK3CB, PIK3R4, PINK1, PIP4K2A, PJA2, PLAA, PLEKHM1, PLK1, PLRG1, PML, PPARGC1A, PPIA, PPID, PPIF, PPIG, PPIH, PPIL1, PPIL2, PPIL6, PRDX4, PRKAA1, PRKAA2, PRKAB1, PRKAB2, PRKAG1, PRKAG2, PRKAG3, PRKCSH, PRKDC, PRKN, PSEN1, PSMA1, PSMA2, PSMA3, PSMA4, PSMA5, PSMA6, PSMB1, PSMB10, PSMB4, PSMB6, PSMB7, PSMC1, PSMC2, PSMC3, PSMC6, PSMD1, PSMD10, PSMD11, PSMD12, PSMD13, PSMD14, PSMD2, PSMD3, PSMD4, PSMD5, PSMD6, PSMD7, PSMD8, PSMD9, PSME2, PSME3, PSME4, PSMF1, PTGES3, PTGES3L, PTPN22, QSOX1, QSOX2, RAB12, RAB1A, RAB1B, RAB23, RAB39A, RAB39B, RAB40B, RAB40C, RAB7A, RAB8A, RACK1, RAD18, RAD23B, RANBP10, RANBP2, RANBP9, RB1CC1, RBBP6, RBCK1, RBX1, RC3H1, RC3H2, RCHY1, RETREG1, RETREG3, RFPL2, RFWD3, RGS19, RGS7, RGS9, RHBDD2, RIC3, RMC1, RMND5A, RMND5B, RNF10, RNF103, RNF11, RNF111, RNF114, RNF115, RNF121, RNF122, RNF123, RNF125, RNF126, RNF128, RNF13, RNF130, RNF138, RNF14, RNF141, RNF144A, RNF144B, RNF145, RNF149, RNF150, RNF151, RNF157, RNF166, RNF167, RNF168, RNF169, RNF170, RNF175, RNF181, RNF185, RNF19A, RNF19B, RNF2, RNF20, RNF213, RNF214, RNF215, RNF216, RNF220, RNF24, RNF25, RNF31, RNF38, RNF4, RNF40, RNF41, RNFT1, RNFT2, RSPRY1, RTF1, RUBCN, RUBCNL, RUFY4, RUSC1, RUVBL2, RYBP, SACS, SAE1, SBF2, SDE2, SEC16A, SEC16B, SEL1L, SEL1L2, SEM1, SGTA, SH3GLB1, SH3RF1, SH3RF2, SH3RF3, SHARPIN, SHPRH, SIL1, SKIC8, SKP2, SMCR8, SMURF1, SMURF2, SNAP29, SNAPIN, SNF8, SNX14, SPATA18, SPHK1, SPOP, SPOPL, SRC, SRPX, ST13, STAM, STAM2, STK11, STUB1, STX12, SUGT1, SUPT20H, SYNPO2, SYVN1, TAF1, TBC1D14, TBC1D17, TBC1D25, TBC1D5, TBCA, TBCD, TBCE, TBCEL, TCIRG1, TCP1, TECPR1, TECPR2, TFEB, TGFBRAP1, THOP1, TIGAR, TM9SF1, TMBIM6, TMEM129, TMEM150B, TMEM208, TMEM39A, TMEM41B, TMEM59, TNFAIP1, TNKS, TNKS2, TOMM22, TOMM6, TOMM7, TOMM70, TOR1A, TOR1B, TOR2A, TP53, TP53INP1, TP53INP2, TPP2, TRAF1, TRAF2, TRAF3, TRAF3IP2, TRAF5, TRAF6, TRAF7, TRAIP, TRAP1, TRAPPC4, TRAPPC8, TRIM11, TRIM17, TRIM2, TRIM21, TRIM22, TRIM24, TRIM28, TRIM3, TRIM31, TRIM33, TRIM34, TRIM35, TRIM36, TRIM37, TRIM38, TRIM41, TRIM44, TRIM45, TRIM48, TRIM49B, TRIM49C, TRIM5, TRIM50, TRIM54, TRIM55, TRIM58, TRIM6, TRIM62, TRIM63, TRIM68, TRIM7, TRIM72, TRIM77, TRIM8, TRIM9, TRIML1, TRIP12, TRPC4AP, TSG101, TSPAN17, TTC3, TULP4, UBA1, UBA5, UBA6, UBA7, UBE2A, UBE2B, UBE2C, UBE2D1, UBE2D2, UBE2D3, UBE2D4, UBE2E1, UBE2E2, UBE2E3, UBE2G1, UBE2G2, UBE2H, UBE2J1, UBE2J2, UBE2K, UBE2M, UBE2O, UBE2Q1, UBE2Q2, UBE2R2, UBE2T, UBE2U, UBE2W, UBE2Z, UBE3A, UBE3B, UBE3C, UBE3D, UBE4A, UBE4B, UBQLN1, UBQLN4, UBR1, UBR2, UBR3, UBR4, UBR5, UBXN1, UBXN2A, UBXN2B, UBXN6, UFC1, UFL1, UFM1, UGGT1, UHRF1, UHRF2, ULK1, ULK2, UNC45A, UNC45B, UNKL, USP10, USP13, USP22, USP30, USP33, USP47, USP5, USP7, USP9X, UVRAG, UVSSA, VBP1, VCP, VDAC1, VIM, VIPAS39, VMP1, VPS11, VPS13A, VPS16, VPS18, VPS25, VPS28, VPS33A, VPS33B, VPS36, VPS37A, VPS39, VPS41, VPS4A, VPS4B, VPS51, VTA1, VTI1A, VTI1B, WAC, WDFY3, WDFY4, WDR24, WDR26, WDR41, WDR45B, WDR83OS, WDSUB1, WDTC1, WIPI1, WIPI2, WSB1, WSB2, WWP1, WWP2, WWTR1, XBP1, XIAP, ZBTB16, ZC3HC1, ZER1, ZFP91, ZFYVE1, ZMYND10, ZNF598, ZNRF1, ZNRF2, ZSWIM2, ZSWIM4, ZSWIM5, ZSWIM6, ZSWIM8, ZYG11A, ZYG11B

Column: mmc4.xlsx-T3_growth_screen_day3-Unnamed_7
Genes (1116): ABCB11, ABL1, ABTB1, ACBD5, AHSA1, AHSP, AIP, AKT1, AKTIP, ALG12, AMBRA1, AMFR, AMN1, ANAPC1, ANAPC10, ANAPC13, ANAPC15, ANAPC2, ANAPC4, ANAPC5, ANAPC7, ANKIB1, ANKRD39, ANXA7, APPBP2, AREL1, ARFIP2, ARIH1, ARIH2, ARK2C, ARK2N, ARL13B, ARL8B, ARMC8, ARRB1, ARRB2, ARRDC1, ARRDC4, ARRDC5, ARSB, ASB1, ASB10, ASB11, ASB13, ASB14, ASB15, ASB16, ASB17, ASB18, ASB3, ASB4, ASB5, ASB6, ASB8, ASB9, ATF6, ATG10, ATG101, ATG12, ATG13, ATG14, ATG16L1, ATG16L2, ATG2A, ATG2B, ATG3, ATG4A, ATG4B, ATG4C, ATG4D, ATG5, ATG7, ATG9A, ATG9B, ATM, ATP13A2, ATP2A2, ATXN7L3, AUP1, BABAM2, BAG1, BAG2, BAG3, BAG4, BARD1, BCL10, BCOR, BECN1, BIRC2, BIRC3, BIRC6, BIRC7, BLMH, BMI1, BNIP3, BRAP, BRCA1, BRCC3, BSPRY, BTBD1, BTRC, BUB1B, C10orf90, C9orf72, CACYBP, CALCOCO2, CALM1, CALR, CALR3, CAND1, CAND2, CANX, CBFB, CBL, CBLB, CBLC, CBLL1, CBX2, CBX4, CBX7, CBX8, CCDC22, CCDC47, CCNB1IP1, CCNF, CCT2, CCT3, CCT4, CCT5, CCT6A, CCT6B, CCT7, CCT8, CD74, CD84, CDC16, CDC20, CDC20B, CDC23, CDC26, CDC27, CDC34, CDC37, CDC37L1, CDC42, CDC73, CDCA3, CDKN2A, CFTR, CHFR, CHMP2A, CHMP2B, CHMP3, CHMP4A, CHMP4B, CHMP4C, CHMP6, CHORDC1, CISD2, CISH, CKS1B, CKS2, CLEC16A, CLGN, CLN3, CLPX, CLTC, CLU, CLUL1, CNOT4, COMMD1, COP1, CRBN, CRTAP, CRYAB, CSNK2A1, CSNK2A2, CTNNB1, CTR9, CTSK, CUL1, CUL2, CUL3, CUL4A, CUL4B, CUL5, CUL7, CUL9, CWC27, DAP, DCAF1, DCAF10, DCAF11, DCAF12, DCAF13, DCAF15, DCAF17, DCAF4, DCAF5, DCAF6, DCAF7, DCAF8, DCST1, DCUN1D1, DCUN1D2, DCUN1D3, DCUN1D4, DCUN1D5, DDA1, DDB1, DDB2, DDRGK1, DEPDC5, DERL1, DERL2, DET1, DFFA, DMAC2, DNAJA1, DNAJA2, DNAJA4, DNAJB1, DNAJB11, DNAJB12, DNAJB13, DNAJB14, DNAJB2, DNAJB4, DNAJB5, DNAJB6, DNAJC1, DNAJC10, DNAJC18, DNAJC19, DNAJC2, DNAJC21, DNAJC24, DNAJC25, DNAJC3, DNAJC4, DNAJC5, DNAJC7, DNLZ, DRAM1, DRAM2, DRD2, DRD3, DTL, DTX1, DTX2, DTX3, DTX3L, DTX4, DYNC1H1, DYNC1I1, DYNC1I2, DYNC1LI1, DYNC1LI2, DYNLL1, DYNLL2, DYRK2, DZIP3, E4F1, EDEM1, EI24, EIPR1, ELAPOR1, ELOB, ENGASE, ENTPD5, EPAS1, EPG5, EPM2A, ERCC8, ERO1A, ERO1B, ERP27, ERP29, ERP44, F12, FAM8A1, FANCL, FBH1, FBXL12, FBXL13, FBXL14, FBXL15, FBXL16, FBXL17, FBXL18, FBXL19, FBXL2, FBXL20, FBXL22, FBXL3, FBXL4, FBXL5, FBXL6, FBXL8, FBXO10, FBXO11, FBXO15, FBXO17, FBXO2, FBXO21, FBXO22, FBXO24, FBXO25, FBXO27, FBXO28, FBXO3, FBXO30, FBXO31, FBXO32, FBXO33, FBXO38, FBXO39, FBXO4, FBXO40, FBXO41, FBXO43, FBXO44, FBXO45, FBXO48, FBXO5, FBXO6, FBXO7, FBXO8, FBXO9, FBXW10, FBXW11, FBXW12, FBXW2, FBXW4, FBXW5, FBXW7, FBXW8, FBXW9, FEM1B, FIS1, FKBP11, FKBP1A, FKBP1B, FKBP2, FKBP4, FKBP5, FKBP6, FKBP8, FKBP9, FNBP1L, FOXO1, FUNDC1, FUNDC2, FZR1, G2E3, GABARAP, GABARAPL1, GABARAPL2, GAK, GAN, GANAB, GID4, GID8, GNAI1, GNAI2, GNAI3, GNAO1, GNAT1, GNAT2, GNAT3, GNAZ, GNB1, GNB2, GNB3, GNB4, GNB5, GNG2, GPR137, GPR137B, GPR37, GRAMD1A, GRPEL1, GRPEL2, HACE1, HAP1, HDAC10, HDAC6, HECTD1, HECTD2, HECTD3, HECTD4, HECW1, HECW2, HERC1, HERC2, HERC3, HERC4, HERC5, HERC6, HERPUD1, HGS, HIF1A, HIF3A, HLTF, HMGB1, HSP90AA1, HSP90AB1, HSP90B1, HSPA13, HSPA14, HSPA4L, HSPA5, HSPA8, HSPA9, HSPB1, HSPBP1, HSPD1, HSPE1, HSPH1, HUWE1, IFI16, IFT88, IKBKG, ILRUN, IRF8, ISG15, ITCH, ITGB4, JADE2, KBTBD8, KCMF1, KCTD10, KCTD13, KCTD17, KCTD2, KCTD5, KCTD6, KCTD9, KDM2B, KEAP1, KLHL10, KLHL12, KLHL13, KLHL15, KLHL17, KLHL18, KLHL2, KLHL20, KLHL21, KLHL22, KLHL24, KLHL3, KLHL36, KLHL40, KLHL41, KLHL42, KLHL7, KLHL8, LAMP2, LEO1, LGALS8, LIX1, LIX1L, LMAN1, LMAN2L, LMO7, LNPEP, LNX1, LONRF1, LRR1, LRRC41, LRRK2, LRSAM1, LTBP4, LTN1, LZTR1, MAD2L2, MAEA, MALT1, MAP1LC3A, MAP1LC3B, MAP1LC3C, MAP1S, MARCHF1, MARCHF10, MARCHF11, MARCHF2, MARCHF3, MARCHF4, MARCHF5, MARCHF6, MARCHF7, MARCHF8, MARCHF9, MARK2, MCOLN1, MDM2, MED1, MED10, MED11, MED12, MED21, MED24, MED27, MED30, MED31, MED6, MED8, MEFV, MESD, MFN1, MFN2, MFSD8, MGRN1, MIB1, MIB2, MID2, MKKS, MKLN1, MKRN1, MKRN2, MLEC, MOGS, MPDU1, MTERF3, MTMR14, MTMR3, MUL1, MVB12A, MYCBP2, MYLIP, NBR1, NCCRP1, NEDD4, NEDD4L, NEDD8, NEURL1, NEURL4, NFE2L2, NFX1, NFYC, NGLY1, NHLRC3, NKTR, NOSIP, NPEPPS, NPPA, NPPB, NPPC, NRBF2, NSFL1C, NSMCE1, NUB1, NUDC, NUDCD2, NUDCD3, OBI1, OPTN, OS9, OTULIN, P3H1, P4HB, PAF1, PARK7, PCGF1, PCGF3, PCGF5, PCGF6, PCNA, PCNP, PCNT, PDCD6, PDCL, PDCL3, PDIA2, PDIA3, PDIA4, PDIA5, PDIA6, PDILT, PDRG1, PDZRN3, PEF1, PELI1, PELI2, PELI3, PEX10, PEX12, PEX13, PEX14, PEX19, PEX5, PFDN1, PFDN2, PFDN4, PFDN5, PGAM5, PHB2, PHC1, PHC2, PHC3, PHF23, PIK3C3, PIK3CB, PIK3R4, PINK1, PIP4K2A, PJA2, PJVK, PLAA, PLEKHM1, PLK1, PLRG1, PML, POFUT3, PPARGC1A, PPIA, PPIB, PPIC, PPID, PPIE, PPIF, PPIG, PPIH, PPIL1, PPIL2, PPIL3, PPIL6, PRDX4, PRKAA1, PRKAA2, PRKAB1, PRKAB2, PRKAG1, PRKAG2, PRKAG3, PRKCSH, PRKDC, PRKN, PRPF19, PSEN1, PSMA1, PSMA2, PSMA3, PSMA4, PSMA5, PSMA6, PSMA7, PSMA8, PSMB1, PSMB10, PSMB2, PSMB4, PSMB5, PSMB6, PSMB7, PSMC1, PSMC2, PSMC3, PSMC4, PSMC5, PSMC6, PSMD1, PSMD10, PSMD11, PSMD12, PSMD13, PSMD14, PSMD2, PSMD3, PSMD4, PSMD5, PSMD6, PSMD7, PSMD8, PSMD9, PSME1, PSME2, PSME3, PSME4, PSMF1, PTGES3, PTGES3L, PTPN22, QSOX1, QSOX2, RAB12, RAB19, RAB1A, RAB1B, RAB23, RAB24, RAB33B, RAB39A, RAB39B, RAB40B, RAB40C, RAB43, RAB7A, RAB8A, RACK1, RAD18, RAD23B, RANBP10, RANBP2, RANBP9, RB1CC1, RBBP6, RBCK1, RBX1, RC3H1, RC3H2, RCHY1, RETREG1, RETREG3, RFFL, RFPL2, RFWD3, RGS19, RGS7, RGS9, RHBDD2, RIC3, RMC1, RMND5A, RMND5B, RNF10, RNF103, RNF11, RNF111, RNF112, RNF114, RNF115, RNF121, RNF122, RNF123, RNF125, RNF126, RNF128, RNF13, RNF130, RNF135, RNF138, RNF14, RNF141, RNF144A, RNF144B, RNF145, RNF146, RNF149, RNF150, RNF151, RNF157, RNF166, RNF167, RNF168, RNF169, RNF170, RNF175, RNF180, RNF181, RNF185, RNF187, RNF19A, RNF19B, RNF2, RNF20, RNF213, RNF214, RNF215, RNF216, RNF217, RNF220, RNF24, RNF25, RNF31, RNF34, RNF38, RNF4, RNF40, RNF41, RNF43, RNF8, RNFT1, RNFT2, RP2, RPS27A, RSPRY1, RTF1, RUBCN, RUBCNL, RUFY4, RUSC1, RUVBL2, RYBP, S100A9, SACS, SAE1, SBF2, SDE2, SDF2, SDF2L1, SEC16A, SEC16B, SEL1L, SEL1L2, SELENOF, SELENOS, SEM1, SGTA, SH3GLB1, SH3RF1, SH3RF2, SH3RF3, SHARPIN, SHPRH, SIAH2, SIAH3, SIL1, SIRT1, SIRT2, SKIC8, SKP1, SKP2, SMCR8, SMURF1, SMURF2, SNAP29, SNAPIN, SNF8, SNX14, SPATA18, SPHK1, SPOP, SPOPL, SPSB3, SQSTM1, SRC, SRPX, ST13, STAM, STAM2, STING1, STK11, STUB1, STX12, STX17, SUGT1, SUPT20H, SYNPO2, SYT11, SYVN1, TAF1, TBC1D14, TBC1D17, TBC1D25, TBC1D5, TBCA, TBCD, TBCE, TBCEL, TCIRG1, TCP1, TECPR1, TECPR2, TEX264, TFEB, TGFBRAP1, THOP1, TIGAR, TM9SF1, TMBIM6, TMEM129, TMEM150B, TMEM208, TMEM39A, TMEM41B, TMEM59, TNFAIP1, TNFAIP3, TNKS, TNKS2, TOLLIP, TOMM20, TOMM22, TOMM40, TOMM6, TOMM7, TOMM70, TOPORS, TOR1A, TOR1B, TOR2A, TP53, TP53INP1, TP53INP2, TPP2, TRAF1, TRAF2, TRAF3, TRAF3IP2, TRAF5, TRAF6, TRAF7, TRAIP, TRAP1, TRAPPC4, TRAPPC8, TRIM11, TRIM14, TRIM17, TRIM2, TRIM21, TRIM22, TRIM23, TRIM24, TRIM25, TRIM28, TRIM3, TRIM31, TRIM33, TRIM35, TRIM36, TRIM37, TRIM38, TRIM4, TRIM40, TRIM41, TRIM43, TRIM44, TRIM45, TRIM47, TRIM48, TRIM49, TRIM49B, TRIM49C, TRIM5, TRIM50, TRIM51, TRIM52, TRIM54, TRIM55, TRIM58, TRIM6-TRIM34, TRIM61, TRIM62, TRIM63, TRIM64B, TRIM64C, TRIM68, TRIM7, TRIM71, TRIM72, TRIM77, TRIM8, TRIM9, TRIML1, TRIML2, TRIP12, TRPC4AP, TSG101, TSPAN17, TTC1, TTC3, TULP4, UBA1, UBA5, UBA52, UBA6, UBA7, UBAC1, UBE2A, UBE2B, UBE2C, UBE2D1, UBE2D2, UBE2D3, UBE2D4, UBE2E1, UBE2E2, UBE2E3, UBE2G1, UBE2G2, UBE2H, UBE2J1, UBE2J2, UBE2K, UBE2L3, UBE2L6, UBE2M, UBE2N, UBE2O, UBE2Q1, UBE2Q2, UBE2QL1, UBE2R2, UBE2S, UBE2T, UBE2U, UBE2V1, UBE2V2, UBE2W, UBE2Z, UBE3A, UBE3B, UBE3C, UBE3D, UBE4A, UBE4B, UBOX5, UBQLN1, UBQLN4, UBR1, UBR2, UBR3, UBR4, UBR5, UBXN1, UBXN2A, UBXN2B, UBXN6, UBXN8, UCHL3, UFC1, UFL1, UFM1, UGGT1, UHRF1, UHRF2, ULK1, ULK2, ULK3, UNC45A, UNC45B, UNKL, USP10, USP13, USP22, USP30, USP33, USP47, USP5, USP7, USP9X, UVRAG, UVSSA, VAMP8, VAPA, VBP1, VCP, VDAC1, VIM, VIPAS39, VMP1, VPS11, VPS13A, VPS16, VPS18, VPS25, VPS28, VPS33A, VPS33B, VPS36, VPS37A, VPS37B, VPS37C, VPS37D, VPS39, VPS41, VPS4A, VPS4B, VPS51, VTA1, VTI1A, VTI1B, WAC, WDFY3, WDFY4, WDR24, WDR26, WDR41, WDR45, WDR45B, WDR83OS, WDSUB1, WDTC1, WFS1, WIPI1, WIPI2, WSB1, WSB2, WWP1, WWP2, WWTR1, XBP1, XIAP, YPEL5, ZBTB16, ZC3HC1, ZER1, ZFP91, ZFYVE1, ZKSCAN3, ZMYND10, ZNF598, ZNF738, ZNRF1, ZNRF2, ZNRF3, ZSWIM2, ZSWIM4, ZSWIM5, ZSWIM6, ZSWIM8, ZYG11A, ZYG11B
